Paper: PMC12827560
Gene lists read by software from the paper's tables and supplementary files (Rummagene). Names were converted to human gene symbols, whatever the organism studied; row order is not kept.

Column: Table_2.DOCX-2-Gene; Table_2.DOCX-4-引物名称
Genes (18): NFIA, HDAC3, RXRA, FOXA2, FOXA3, SP1, FOXJ2, AR, FOXJ3, RARA, ARNT, PIAS1, CTCF, TCF12, ERG, FOXA1, FOXP1, GATA3

Column: Table_3.XLSX-HTF-TF
Genes (168): CDK7, LYL1, CREBBP, FOXM1, SREBF1, FEV, PCGF2, EZH2, NR3C1, KDM1A, ZNF143, MEF2D, RXRA, TCF7L2, ESR1, MAZ, VDR, FOXO1, BCL3, LHX2, MYB, SUZ12, STAT3, MEF2A, TBP, NFIC, POU5F1, NANOG, NFE2, KLF1, EPAS1, RB1, NF1, E2F6, AR, PGR, TOP1, ZNF76, STAT4, NFATC1, ARID3A, ASCL2, GTF2I, E2F4, MECP2, KDM5B, REST, FLI1, NFYA, TRIM28, ALX1, SIX5, SMAD3, GATA6, TP53, YY1, ZBTB33, SNAI2, DBP, NKX3-1, POU1F1, CTCF, SOX2, ELK3, STAT5B, FOXP2, TFDP1, BRD4, E2F1, FOXA1, SIN3A, STAT5A, MYEF2, TEAD4, HIF1A, ZNF219, SP2, KLF4, IRF1, GABPA, MEF2C, FOXQ1, ETS1, TAF3, SPI1, FOXP1, IRF3, CDX2, KLF5, JUND, MYBL2, POU2F1, RBL2, SMAD1, ERG, TAF1, FOXO4, HDAC2, FOXJ2, HSF1, POLR2A, NR2F2, BCL6, FOXA3, RARG, TFAP2C, KLF13, NR0B1, RARA, TCF12, TFAP4, SMAD4, CDK9, SUMO2, BRD2, CREB1, MED1, E2F7, IKZF1, FOXF1, ZBTB10, CENPA, RELA, ARNT, PURA, TBX3, TFCP2, ZEB1, PIAS1, MYC, FOXC1, KLF3, FOXO3, ETV1, FOXD3, FOXA2, ZNF384, FOXF2, EP300, EGR1, TCF4, SETDB1, FOXK1, FOXP3, KLF9, POU3F2, USF1, NOTCH1, HDAC3, ELF3, BRD7, SP1, BHLHE40, MZF1, CEBPB, ZNF263, NIPBL, GATA4, JUN, PPARGC1A, EPOP, SRC, NFYB, ASCL1, SOX4, EHF, GATA3, STAT1

Column: Table_3.XLSX-TFBSR-TF
Genes (194): KLF11, PAX2, HOXD9, ZNF667, ETV7, STAT5B, FOXQ1, ZNF484, MAZ, ZNF619, FOXP2, ELF3, MAF, FOXJ3, ZNF793, ZNF610, HOXA10, PATZ1, ZNF45, FOXA3, FOXC1, ZNF439, ZBTB49, ZNF419, CDX4, ZNF383, ZNF860, HOXC12, TFDP1, FOXO4, HOXA11, ASCL1, PROP1, SRY, ZNF25, NFKB2, SNAI2, ZNF354A, CEBPA, NFKB1, GLI3, SPDEF, YY2, SMAD2, ZNF69, EGR2, FOXP1, ZNF467, ZNF571, KLF15, FOXJ2, ZNF311, ZNF596, FOXM1, WT1, KLF13, ELF1, SP3, ZNF263, PTF1A, TCF12, ZNF320, ZNF398, ZNF764, GCM1, ALX1, HOXD10, IRF3, SNAI1, FOXE1, EHF, EOMES, ZNF519, ZNF143, SOX3, MEF2C, SOX10, ZNF441, ELF2, POU4F3, POU3F3, ZNF7, E2F6, KLF10, CTCF, CEBPB, SOX4, ZNF273, KLF5, TCF3, NR2C2, ZNF783, KLF9, PGR, ZNF486, THRB, TEF, TBX1, TBX4, SOX8, POU3F2, FOXA2, E2F8, OTX1, ZNF669, KLF4, ZNF789, FOXD2, MEF2A, ZNF784, PHOX2A, SP2, SP1, CEBPD, ZEB1, MAFG, ZNF212, MAFF, SP9, POU1F1, ZNF543, TBX15, SOX15, E2F4, NR3C1, NHLH1, OSR2, SP8, STAT3, ZNF141, ZNF585A, FOXR1, ZBTB7B, NFIX, OTX2, ZNF454, TP73, FEV, E2F1, ZNF534, CRX, ZSCAN22, ZNF334, ZNF652, ZSCAN30, PHOX2B, MESP1, TBX21, ZNF716, ZNF774, ZNF35, ZNF768, HOXD12, REST, MEF2B, SNAI3, GFI1B, NHLH2, MIXL1, TP53, NFIA, E2F3, SP4, AR, MEF2D, ZNF343, ZSCAN9, KLF6, FOXC2, STAT5A, FOXA1, SREBF2, DBP, ELF5, POU3F1, NR2C1, ZNF436, POU2F3, ZNF611, KLF14, ZNF823, GCM2, HINFP, IRX5, ZNF260, ZNF76, NR3C2, ELF4, E2F7, TCF4, MAFA, HAND2, HLF, ZFP14
